Paper: PMC12021041 (part 8 of 8)
Gene lists read by software from the paper's tables and supplementary files (Rummagene). Names were converted to human gene symbols, whatever the organism studied; row order is not kept.

Column: ADVS-12-2413819-s001.xlsx-Testis-gene
Genes (2246): TESK2, ARPC1B, SLC39A7, CAPZB, NOC2L, RUNX1, CBX1, ADGRE5, TUBB4B, SERTAD1, PRF1, MTFR2, MSMO1, XRCC5, ISOC1, LAMTOR3, HLCS, WDFY4, AURKAIP1, SLC2A1, GIMAP6, NPC2, UBXN8, MED10, STX7, SUPT20H, RNF166, KCTD11, COMMD7, ISCA1, CRYAB, RPL6, NREP, MTHFD1L, CALM2, ANXA6, PSME2, C3AR1, IER2, UBLCP1, TMEM50A, PCBP1, SMARCA5, MYH9, PARK7, CNPY3, TSC22D3, UPRT, SELENOH, C2, TOPBP1, LSM5, RPS9, TIMM17A, NOLC1, SNRPC, CTSA, UTP23, MED11, NCAPG2, JPT1, TCF7L1, SRSF1, ETFB, PLK1, NDUFAF2, PAK1, PKM, IL27RA, IFIH1, COL1A2, UBALD2, FBLN1, BCL2L13, CTSW, SGO1, SRI, TOPORS, KIF11, SPRING1, PPAN, CD3D, MLLT10, NAE1, ZFAND5, KATNA1, BEST1, CD7, NAP1L1, LTBP4, SORL1, MYO5B, PRRC2C, SRSF7, KRT18, FAIM, RAB10, SYNGR2, PLD3, CDC25B, RBPMS, QKI, GNB1, TSG101, NFKB1, EVI2B, DNAJB1, RPL13, ZNF207, TRA2B, BACC1, ATP5MC3, TMC6, COG1, COL5A2, DNAJC9, CFDP1, DNASE1L3, MAD2L1, DCAF13, SMC1B, CCT6A, IL16, KIFBP, SEMA4A, SIPA1, JAM2, CCDC174, MECR, ANKRD10, PRC1, NGDN, SPC24, SSRP1, CYRIB, MYO1B, NDUFB4, XCR1, RPL19, CGGBP1, CHMP3, CCNB1, ARL4C, COPS8, VPS26A, PIK3R1, ZC3H14, MARCKS, MYLIP, KRR1, TRIM22, GTPBP4, MCM5, EID1, PDHA1, NDUFB1, SKIL, C5orf58, IGFBP7, ZNF683, FXYD6, SF3A1, H2AZ2, BIN2, RNASET2, ZNF598, TMED10, GPCPD1, STXBP3, SEPTIN1, E2F8, KIFC1, CSF1R, MRPL20, CD40LG, IFT22, TSHZ2, AP2B1, CNOT7, NDUFB3, RPL29, TMEM87A, RGS1, UTP6, INCENP, CAMK2D, EPCAM, GKAP1, RESF1, RPL36A, RBPJ, GMDS, ZBTB22, ASPH, KIF22, HSPA2, CENPN, MRPL12, S100A6, SDC2, ATP1B1, CUL3, SRGN, MAT2B, ENHO, MCM6, HINT2, RNPS1, ARHGEF1, BRD8, DNAJC2, SRSF11, BRIX1, ACTR8, HLTF, TAP2, CANX, POLE4, AOAH, ZNFX1, SUB1, HNRNPA0, NSMCE2, STAU2, UPP1, TCEAL9, SP100, TNIP1, FAT1, RASSF1, TMEM100, ADSL, HPRT1, NDUFS4, CDK1, CCND2, CIB1, SNRNP70, ILF2, NOSTRIN, TDRD1, SYNE2, NFKBIA, SDCCAG8, CWC15, NFE2L2, CBX5, SMIM10L1, METTL5, COL18A1, TSLIG3B, RPS14, PSMD4, VRK1, COX17, CORO1A, RAP2B, ERCC6L2, TPM2, CISH, CCT8, RHOC, RPLP2, SEC61B, TNXB, WWP1, CLIC1, RNF167, MTIF3, RBBP4, CENPK, CREBZF, DDAH2, G3BP1, HAUS4, SERINC3, SMAP1, WT1, STK31, CORIN, XPO7, ATP5IF1, CDKN1C, IGFLR1, MGP, ZC3H15, DDX42, CAP1, PCYT1A, DDX39B, RPL12, MYH10, CYP11A1, SFT2D1, PLEKHA5, MYDGF, HELLS, EIF1AX, RRM1, PTK7, COMMD6, S100A13, NCAPD2, PUS7, APBB1IP, UPF2, GADD45A, HSP90AB1, GAS6, MRPL11, POLR2G, IGFBP6, WDR33, KPNB1, GPR34, RNASEK, PSMB1, NUB1, PRDX2, PRXL2A, NSRP1, SPAG5, PRDX4, USP47, TUBG1, CTSC, RBM34, EEF1B2, NONO, FBL, CDH11, UTP18, CLEC9A, RANBP1, RPS13, CXCR4, MRPS35, STAR, TUT4, RBM41, ZYX, HCK, HK1, TAGLN2, P4HA1, ALDH18A1, TOP2B, PRKAR2B, NCAPD3, SUPT3H, CENPM, LMCD1, NDUFS2, PRMT1, SEPHS1, NOP16, PAIP1, TAF7, PSMA6, ZFR, SFPQ, FGFR1, SIPA1L1, APLP2, TLCD1, RPN2, TEX14, BRWD1, CUL4A, UBE2I, SEC62, R3HDM1, PUF60, INSR, VGLL3, RNPEP, MYCBP2, HPCAL1, LY75, SDCBP, DLGAP5, NDUFB10, PSMG3, LIME1, ARHGAP15, CTSH, ACTA2, SHISA5, DYNC1LI1, CADM1, TIMM9, C1orf54, DDX21, TOMM22, PIP4K2A, AHI1, DNAJC7, GZMA, SFMBT1, HJURP, PAM, RAB32, LAMTOR2, TLR4, RPL22, NMI, MRPS6, DSE, YWHAH, INPP5D, FBLN2, CLNS1A, SKA3, AIG1, NDUFS5, DOCK10, CDC20, PRPF38A, SLC35B2, ACTR2, TOP2A, RPL36, PSMA8, USP1, TOP1, KRT7, MYL12B, SEC61G, SPI1, CD86, SRSF12, ANGPTL4, DDX46, TRIM44, ICE2, UQCC5, MCCC2, USP11, PSMC3, GPI, NR2F1, CCT4, TAP1, UBE2T, BCAP31, DDX60L, CENPH, ABHD10, SLA, TOPAZ1, TSLIG3A, COL21A1, DDX50, PNMA8C, RAB5IF, VDAC2, WDR43, UIMC1, RCHY1, HLA-DQB2, EPSTI1, DIAPH3, POLR1C, P4HA2, CITED2, MFGE8, TPRKB, NME7, C1QB, CCDC80, CD151, RANBP9, ZNF664, CTR9, ZFYVE21, HIRIP3, PLEKHO1, HSPA5, MDK, RPL35A, SKP1, KIN, PSMG4, FEN1, IK, COX5A, LBR, BMP2K, CCDC59, PCCB, EPHX2, EPS15, HMOX1, NIBAN1, PSMB6, RPN1, HSD17B4, EIF2S2, OSTC, STAT1, LMO4, NFIA, CYBA, VRK2, GPATCH11, PRPF19, HHIP, DCP2, SUPT16H, RPA3, MICU2, CEPT1, TIMP3, PRAME, NCOA6, HMGN3, CFAP36, ETHE1, ACTL6A, MIS18BP1, LIMD2, SNRNP40, MAP4K4, EMC4, TERF1, AK2, DNAJC19, PARL, H2AC20, SRSF10, LIG1, TBC1D7, RPL24, DDX4, NSD2, TSPAN3, MFAP2, RAB5C, WIPF1, GDI1, KLHDC2, LCP1, COPS4, SNRPB, URI1, CENPU, PPP1R15A, SF3B6, TCF21, IMP3, DMRT1, CCT5, DNAJB4, GPC3, PICALM, OSR2, PTGES3, PLBD2, RRAGA, TEX10, CCND3, TRIT1, ALDH16A1, SETD3, PDAP1, SUCLG1, NDUFA2, TRIM28, ILF3, EEF1G, ADI1, MBOAT7, BOC, RPL4, ITM2A, COTL1, INPP4B, ITGB3BP, PTP4A1, SPC25, MYBL2, RACGAP1, BRD2, LRRFIP1, ATP6V0A2, CHMP5, NAGA, CMBL, PLEKHA1, RPS19, GPAT4, PTPN22, SERBP1, TMEM98, PAX6, TMEM167A, FGL2, NOPCHAP1, RBL2, ACAA2, PDCD5, HNRNPH3, B4GALT4, ATP5PO, ENOPH1, PDLIM1, TYMS, CLNK, PLXNC1, AKR1A1, PSMC2, REEP4, MPZ, TOMM70, CD47, MLLT6, IFNGR1, DGKZ, PSMB5, GPX4, ARF6, SRSF3, GSTO1, YIPF1, BSDC1, SHANK2, PSEN2, CMC2, FRA10AC1, CNN2, LAP3, BAG6, MPZL3, GPX3, ADA, EIF1B, SLC12A2, FAM32A, KLRD1, LRP1B, TMEM256, SERPINA3, LGMN, PMP22, KARS1, RPS10, TRAF3IP3, PGM1, GMNN, KIF20A, PEBP1, SAT1, PLAC8, DDIT3, PRKCB, LZIC, GOT2, RSL1D1, CFP, KDM5B, RPL15, DPY30, NHP2, CHCHD7, OLA1, HERC5, GGNBP2, EFCAB8, MTURN, LSM14B, RGS2, SEM1, GTF2E2, APOA1, WBP2, PTK2B, EXOC3, SMCHD1, CHD9, SELPLG, TTK, LGALS3, SYAP1, LGALS3BP, GZMM, HDHD3, SEC11A, EMC6, RPAP3, PPP3CC, FCGRT, CD8A, CNBP, MRPL39, CD81, CENPC, METTL17, NTAQ1, TAF9, TM4SF1, ARPC3, ATP5F1A, MRPL13, PLTP, PSMD13, VDAC1, PCNA, AKAP7, SPMIP1, TDRD7, CDCA3, PLIN2, SQSTM1, COQ7, MORF4L1, COPE, LIPA, EOMES, CYP51A1, UACA, FBN1, THBD, RYK, MS4A7, LAMB1, GRB14, DCN, GADD45B, LAMP1, XRCC1, PCK2, PFDN5, CITED1, CETN3, SSX2IP, GABARAP, LYAR, LXN, LMNB1, AKTIP, CFB, NDUFV1, BHLHE41, YTHDF2, EHBP1, NFKBIZ, MRPL22, PDCD6IP, TMX2, LARP7, RIN3, NDUFC2, CD2, TM9SF2, VWF, HSBP1, RGS18, GCSAM, SERPING1, EIF5, SCAND1, CENPW, C2CD5, NASP, CNOT2, COL6A3, RAB18, NANS, SUPT5H, SF3B1, AHCY, DNMT1, PYCARD, ABCA6, TRIO, RAE1, EFEMP1, CYB5B, HDAC5, PSMD3, SOCS3, OAT, SPTBN1, SEPTIN7, NOP58, ATP6AP2, VAC14, MRPS23, SFRP1, TPK1, PRKAG2, PYCR2, CCDC91, UBE2E1, SYNCRIP, PPP1CC, NUTF2, DHX32, GARS1, MCM7, UFD1, ARHGAP25, EMD, CCNL2, ABI2, FERMT3, RAB38, TFDP2, RHNO1, PLEK, FXR1, LHX9, AASDHPPT, SMARCC1, CLSPN, RRBP1, PPP1R10, TGFBI, ITGB1, UBR4, PHPT1, CD44, CYC1, MACF1, LMNA, CNIH4, BUD23, ADH5, SPARC, CREG1, RPF1, EGFL7, PRDX5, ORC1, MARS1, ACADSB, HLA-DMB, MIER1, PSMA2, CCDC93, SERPINH1, CCL8, EIF3I, OTUB1, CXCR3, MAP7D2, PDLIM3, EGR1, HSPB1, CAPG, FAM162A, PPA1, RPS26, DYNLT3, BIRC5, VAT1, NDUFB8, PPP4C, TCF7L2, YRDC, PSMB2, BTBD6, APOE, OBSL1, MYL12A, NUP107, RABGGTB, C7, IFI6, NAMPT, PTPN2, NUP205, C1S, NCF1, PSTPIP1, MAT2A, PRR13, NDUFA1, NCOA7, HP1BP3, HTATSF1, INHBA, VBP1, ARPC5L, ACTR10, OLFML3, IRS1, ARHGAP22, RPL26, NDUFB6, MTCH2, BTF3, HNRNPL, LSM6, LAPTM4B, CD69, AP2M1, RBBP7, EI24, DDX24, RAD21, MICOS10, FGD2, AAMDC, HAUS1, HACE1, RHOH, NSD3, FOS, SRPRB, SLX9, SRPK2, CNTNAP2, PSMC6, FCF1, SCAPER, PPP2CA, BIRC2, DDIT4, UBE2D2, CTSS, PRSS23, ARPC4, CKAP2L, PSMA5, UBB, DUS1L, ID2, CCDC34, COP1, STK17B, MGAT4A, UBA1, CLK1, ZMYM5, POLR2B, TMEM106C, SEC23B, WDR1, COL3A1, CDC37, INSL3, NDUFS7, BUB3, DHX9, TRAT1, SNRPD3, HEXIM1, MTHFD1, LBHD1, ARHGAP45, NELFA, MTCH1, CD3E, MYLK, HSPH1, P4HB, SKAP1, RAP1A, AP1AR, ACLY, TOMM20, PRCP, CRIP2, ABCA9, RARS1, GYG1, NUP93, CD4, EEF2, PTPN4, GNL3, C16orf54, PSMB8, DEPDC1B, YEATS4, PTPMT1, IRF9, SMOC2, C19orf53, GFRA3, RAN, GPHN, ABI3BP, DUSP2, CCDC112, KLF10, PFDN2, CHD4, ANXA5, RPS11, RBM4, BUB1B, BRCC3, EXOSC8, MCF2L2, ARHGDIA, MNS1, HMOX2, EIF1, GLRX3, SDHB, NAP1L4, HSPA8, ARF3, SNRPN, ERH, SYS1, CCNA2, POLR1F, RPA1, GLUL, ZAP70, CTNNAL1, BRD4, NDUFB5, KIF23, UBE3A, NDUFA8, CPSF3, MRPS15, POLR2I, NUCLEOLIN, CAPZA2, DOCK9, CCDC47, SPCS3, ALDH1A1, LGALS2, MYL6, FDXR, ARAP3, ATP2B1, TFPI2, PARP1, RCC1, HNRNPM, GPBP1, BCCIP, SRSF6, PABPN1, ARPP19, LAMTOR1, TRIR, GATD3, PPID, CCNI, MAP3K5, SNRPA1, DNASE1L1, HEBP1, TEX261, MRPL37, LSM12, GNG2, COL4A2, GUK1, NDRG2, IL10RB, PCF11, AP1M1, GNL2, SEC13, SARNP, MSL3, GHITM, PSMG1, KHDRBS1, DPM1, BCL6, MRPL58, CLU, LAPTM4A, RAB1A, MAP1B, NUP85, ARHGAP18, RPS6KA1, RFTN1, CLTC, EDEM2, HNRNPD, B2M, RER1, NEXN, NUSAP1, WDR82, DSTN, DDX3X, ELOB, MEF2A, PDHB, PLK2, KRT8, VCP, SNRPF, FLT3, BABAM1, USP16, TPR, ARF4, LIMCH1, JAZF1, RPS6, APP, COXFA4, RPS23, SLC29A1, SNRPA, ECSCR, C1QBP, GLA, XRN2, LAMTOR4, MCM3, BZW1, XPO1, HSPE1, IFITM5, WASHC3, KDM3B, CACNA1H, MIPOL1, RRP1B, IP6K2, NEK2, VAPA, NDUFA5, DGKA, CSNK1A1, HYPK, MCM2, ROBO1, NT5M, NRBP1, DAPK1, SESN1, CCN1, UBE2S, PLS3, FERMT2, B3GNT2, MCL1, FABP5, CKS1B, PRPSAP1, EDNRA, MND1, SRSF5, RAB7B, SAR1A, CDC50A, POLR2H, MIX23, RCSD1, CLEC6A, KLF6, HTATIP2, IFI30, OPTN, CCNG2, PCSK5, ADRM1, VTI1B, AARSD1, YY1, SEC23A, LY6E, UTP11, TXN, PSMA3, SYTL3, WFDC2, RBFA, GTF3A, CMTM3, TMED9, CDKN2C, TDP2, MKNK1, U2AF2, AGPAT2, RAD50, PLXDC2, RPS20, SPARCL1, NDUFB2, SPG7, MTX2, VCAM1, ARX, TIMP2, LRRC42, PFDN6, UNG, AGFG1, COPS9, TAOK3, MAP2K1, ACOT13, CLIC4, ADAP2, TAGLN, SIT1, TIFA, RPL37, KCTD10, IGF2R, FBXO7, TBC1D1, LANCL1, PGLS, PCP4, PSMD6, ANP32E, PPM1G, TMBIM6, LCORL, STMP1, MTHFD2, SPTSSA, ARL6IP5, CDKN2AIP, UQCC2, COG2, CHID1, SPA17, LAMP2, TOB1, CRYL1, SLAMF8, RAB11B, TM2D3, TUBA1C, NLRC5, UBASH3A, CDK4, DRAM2, FIS1, RAB30, CCDC107, HDAC1, UTRN, UBR5, NUP88, LRP1, NT5C3B, EXOSC3, LAMTOR5, ADIRF, LUC7L3, LTB, TCIRG1, MAD2L2, CTSD, ETV6, RPL27, FIBP, PDLIM2, BBX, EDF1, VPS29, SLC49A3, TRIM59, PSMD2, CTSK, HSPA14, TAF15, TAGAP, TXNIP, JTB, ATP5F1B, TOB2, HNRNPF, CX3CR1, CCDC141, SGO2, EEF1A1, SNRPB2, COQ10B, CERS2, OSCAR, TCF3, SET, SNAP23, DUSP6, FKBP2, FRMD4B, CLEC7A, MIF4GD, PTPRC, BCAP29, N4BP2L1, AIMP2, ARRDC3, CD96, LPAR6, HCLS1, KNL1, POLA2, NDUFA10, LUC7L2, NAA10, COL6A1, CYB5R3, DNAJA2, PPL, RASAL3, KMT2E, RPL28, GMPR, ING2, PHB2, SYPL1, GRN, REC114, CDKN2D, UQCR11, SF3B3, PHYHD1, CALD1, FYB1, SSTR3, GSN, CCNY, HSP90B1, GMFG, EMG1, PITHD1, FAM91A1, LACTB, IER3, NEDD8, SLC12A9, TKT, CPE, AKAP12, PLBD1, CSMD1, CTSB, MFNG, ODF2, CENPF, MED19, MAF, TMEM147, TLE5, CD53, SHMT2, EIF4A1, SMC6, SDK1, NDUFAF3, TCTN2, PIGW, DENR, UHRF1, IL4I1, PPFIBP2, MORF4L2, HSP90AA1, NDUFS8, ATP6V1D, KTN1, CFI, BCL2A1, EIF3K, RRM2, DNAJA1, BAZ2B, VKORC1, MARCKSL1, TACC3, PFKP, MRPL47, LAMC1, EVI5, STK24, VPS13B, PARP9, C1orf35, ECI1, CCDC71L, CD300LG, CXCL10, SSR4, RILPL2, USP33, CCT3, AP3B1, PFDN1, KIAA1586, OSBPL9, NOL7, TMEM126A, SMAP2, ALDOA, TSEN15, RNF130, ADSS2, IRF8, DEK, MDH1, DNAJC15, TCN2, CSDE1, RPL13A, PLCB2, NCAPH2, DUT, ECRG4, ATP5PD, BMP7, NDUFA12, EIF5B, RBM5, BGN, ATXN7L3B, TRIP10, ARHGAP5, LDB2, RAC1, CDCA4, TALDO1, VAMP8, IPO5, NCF4, CXCL12, MXI1, NR4A2, TSNAX, PTCH2, AKAP9, PHB1, ACP1, POC1A, RPL23, PYGL, COL14A1, MLF1, C1R, RBM17, NAV1, JMJD1C, ARPC2, S100A16, CD63, HECTD1, SMIM19, WEE1, RMI2, ARHGDIB, RPS5, KCTD12, SMIM20, ALDH2, PDIA6, NCAPG, VIM, LAMB2, CPVL, ZMYND19, HDAC7, NPR1, HNRNPK, HNRNPC, TLN2, TIMD4, ROMO1, TPT1, HERC1, CTSZ, NMRAL1, WASL, ACP2, MAPRE1, PTBP2, SH3KBP1, SDAD1, CHD3, PSMD1, CERS5, EIF3D, SURF1, RPS16, FSCN1, RALGAPA2, CBX3, OCIAD1, IRF5, RPL10A, ADIPOR1, TMEM60, CNDP2, ARHGAP10, ATIC, VDAC3, VPS28, JUND, SMIM1, SLC15A4, KIF20B, HAT1, UQCRC1, GRK3, CAPZA1, RBM22, SGK1, SMC4, PIN4, TRIM69, GJA1, RPS7, RUBCNL, SLC39A10, NKTR, NMT1, ALDH3A2, DSN1, PTPRCAP, ADAD1, TNFSF13B, UPF3B, EIF3A, CXXC5, YWHAQ, PRKD1, CXCL16, OSTF1, PPP1R1B, FBLN5, COL6A2, SKIC8, EIF2S1, PPP2R5E, EIF6, TUBA4A, SLC25A5, SMARCD2, ART3, MEA1, LUC7L, CCR2, BNIP3, MAGED2, TERF2IP, SNTB2, XRCC6, BTG3, UBE2K, PSMD9, BAG3, MRPL57, RBBP8, INTS12, CMPK1, STIP1, RPS2, CALR, CLEC14A, ERP29, SNX32, CLK4, CLEC2B, DYNC1I2, ILKAP, NOP53, CIAO2B, SEPTIN11, CDC42, GLO1, SMU1, NDUFAB1, SNRNP200, SLC4A7, DERA, DLK1, BRD3, NKG7, EFEMP2, KDR, TMEM131, SNRNP27, ELMO1, CDC123, ETS1, TPM3, KIF2C, IDH3B, APOBR, PUM3, PNRC1, DOCK2, CCDC50, PSMA4, EIF3M, CNN3, UBAC1, CKB, CACYBP, PSMD8, GZMK, C1QC, HSPB6, TEX30, ATP1A1, ENO1, SH2D1A, ENPP6, CD160, PLLP, NSMCE1, REXO5, RTN3, DYM, GLIPR1, ARHGEF2, JUN, DKC1, RPL9, TLR2, IGFBP5, ISG15, PARD3B, UBE2A, HPS4, PDCD4, GUSB, LRATD1, SRSF4, COX5B, UCP2, ARID4B, SLTM, DNAJC21, CTNNA1, CD68, PLAGL1, PSMB9, ZC3H10, GTSF1, COL4A1, ICAM3, ABCE1, IQGAP2, TLN1, DUSP1, PRELID1, SRP19, STK17A, MAFB, SPG21, HECA, UCHL1, PPP1R9A, GNA15, FKBP11, TMEM50B, GCA, PIAS2, TRAPPC3, NUF2, CREM, CEBPZ, NUDT21, HNRNPUL1, CNPY2, TNF, HBP1, SPATS2, ZSWIM6, SERPINE2, CTNNB1, SAV1, VMP1, PPP1CA, PSPC1, NFIB, RBM39, TUBA1B, AHNAK, NELFCD, U2SURP, EVI2A, SPP1, HDGF, PDCD10, CKS2, TMED2, HSPA6, PES1, SLU7, ATP1B3, IGFBP2, EXOSC9, OTULINL, ATP8A1, NETO2, CPQ, TKTL1, RWDD4, USP12, TRIP12, OAZ1, REV1, SPINT2, HTRA1, PCM1, BRI3BP, IFNGR2, SAE1, NBN, IFTAP, EIF3H, MACO1, STOML2, OGFRL1, SMC2, STAG3, ST8SIA1, RBFOX2, EMC2, HLA-DMA, RNASEH2C, ABCB1, SEC61A2, RNASE4, ATRAID, KRTCAP2, DTX2, TENT5A, YTHDF1, ARHGAP30, LRPAP1, PSMC5, LRP10, SMS, TRIP13, EIF4A3, TIPIN, AURKB, LSM8, PTPN12, MRPL55, WASF1, HAPSTR1, RFC3, FRMD4A, RPS28, TMEM258, WRNIP1, SAP18, REXO2, TOMM34, DBNL, PKDCC, PDS5B, DLG2, HEXB, EZR, SSB, CD247, CYCS, SON, TUBB, TUFM, PID1, ERGIC3, IMPDH2, RMDN1, HSPA9, YWHAB, ITGAM, LAMC3, ZBTB16, NDUFB11, STMN1, PLPP3, CCSER1, RCN1, NDUFB9, EIF4G3, FNTA, UBA2, GCSH, PDCL3, GTF2F1, MICOS13, UBE2E3, VAV1, AKR1B1, SF3A3, PREX1, HDLBP, FLNA, DYNLT1, ITGAE, EXOSC7, CD9, PTRH2, MACROH2A1, MPHOSPH6, PHF20, IL18RAP, PLEKHM2, CDK9, C6orf62, PGRMC1, PPP2CB, BLNK, MACROD2, IER3IP1, SLC3A2, LLPH, GPX1, CDK2AP2, TXNDC17, PLCG2, COBLL1, GIMAP8, SNX1, PRIM1, IFRD1, RSRC2, KLRG1, PGK1, OGN, LDHA, RBBP6, NDUFV2, RSRC1, ESYT1, FGR, TSPAN6, GNG11, RNF13, NRN1, CD40, TMX1, METAP2, ENSA, NXT1, RNASEH2B, CA9, GAR1, NDUFS6, SNX22, LY86, SDHC, PSIP1, MAPK1, PPIG, TLR1, UCHL3, TK1, SBNO1, IVNS1ABP, DDX17, CHCHD2, CDKN3, RALA, ATP11B, SETX, CHPT1, MNDA, PSMB7, DDX39A, CNOT4, MRC2, KIF2A, EVL, AIF1, GSPT1, OXA1L, SPTAN1, SMYD3, DYRK1A, E2F4, APH1A, UBA52, FKBP8, CTDNEP1, LSM3, USO1, LSM14A, POP5, MRPS14, CCND1, RNASE6, RABAC1, ANXA1, BASP1, LCP2, PSMD10, EWSR1, POLR2A, OGA, TFAM, ATP6V1G1, CALM3, ANXA2, CAV1, PTGDS, COX20, CIAPIN1, NENF, FNBP1, HNRNPA1, VPS13C, DPT, LTA4H, BTG1, CCNL1, RCC2, DYRK4, TCF19, GRID2, UBE2F, RRP36, ZFP91, DENND5A, SNX5, IL1RN, IL15, BCAM, EGR2, TAPBPL, SLC25A3, FAM149A, ATP5F1C, NUDC, RHEB, CCNE1, CMSS1, IARS2, CCDC152, HADHA, CORO1B, MSH2, ING1, COX7A2L, COL1A1, PAIP2, HNRNPR, RUVBL1, SGCE, IMMT, PRPS1, SRP68, ACSL3, MESD, ARPC5, FBXW2, CPNE5, DPYSL3, NAPSA, GRB2, GTF2A2, ANKRD28, NCKAP1, LRPPRC, SLC20A1, NUCKS1, DNAJC8, IRF1, ITGA9, SRP14, SNF8, LRRFIP2, PBX3, PPP4R3A, MYO6, PABPC1, ACBD6, RGS10, MRPS22, CLTA, ARHGAP29, PPA2, RTF2, KIF15, MRPS33, PHAX, ENY2, TRAFD1, NTPCR, MME, DEGS1, HIBADH, DDB1, HSF2, EPB41L2, PA2G4, EBNA1BP2, PSMC1, ZNF280C, PSAP, C1orf162, MFF, CYBB, SPATS2L, JUNB, DNASE2, C5AR1, COLEC12, LAPTM5, GDI2, DDX1, NOB1, PSAT1, BATF3, PSMD12, HNRNPA2B1, SF3B2, SLC22A17, SOX18, ECPAS, NLRP1, UBAP2L, KDM1A, DCDC2, KAT14, ALG14, CEP295, FAM222B, ITGAX, TDRD5, MRPS10, CDCA5, CD83, BCL7B, CPSF6, TTC1, EBAG9, ANAPC15, MAZ, CD74, ST13, CXCR6, IDH2, C9orf78, ACADVL, GRPEL1, NMNAT3, CENPX, BAZ1B, C11orf58, ZCRB1, MCM4, CORT, NAA20, RPS27L, THUMPD3, GOLGA4, UBE2C, ERAP1, AHSA1, MXD3, HNRNPDL, DNAJC1, SEC11C, AIP, CASP6, MCUB, PRKCH, CIRSR, PRKAR1A, ISLR, DNPEP, UBXN6, IER5, NQO1, CST7, CMAS, SLAMF9, EZH2, WARS1, TMEM183A, ATF3, UBE2B, ATG3, FKBP3, ASZ1, TPI1, DNAH14, NSMCE4A, SIRT7, ANK2, CPNE3, PSMA7, PDCD6, ASF1B, FH, PAFAH1B2, MTA2, CAT, SF3B5, HNRNPUL2, SLC25A33, RBM8A, NME2, LAMA4, HDAC2, SAP30, RPL7, BLMH, DOCK8, UXS1, ARL4A, TMEM176A, DBF4, MAEL, IMP4, PCMT1, CD300LF, TCP1, ZFP36, QDPR, PSMC4, HMMR, CALM1, SLC46A3, CCDC88A, IQCB1, TOMM7, NELFE, PGD, MMP2, TOX4, SRRM1, MSH6, SPON1, PSMD14, CCT2, MRPL51, AP2A2, STRAP, HMGB2, PECAM1, LAMA2, CXCL9, NCKAP1L, TRIM38, PMS1, CARS2, LEF1, SDF2L1, MSR1, STARD3NL, GPBP1L1, DERPC, TIMELESS, SMC3, CAPN2, CAPNS1, UBL5, SCP2, BATF, BCAS2, CEP72, SCAP, SLIRP, EGFLAM, SMARCA4, KLF11, KIF5B, RPS12, P2RY13, ENC1, BANF1, NIF3L1, C12orf57, RBIS, POLR2F, CSE1L, AGA, ATP5PB, OARD1, FAM111B, ABCA8, CCDC138, CD3G, LGALS1, ITM2C, TMEM229B, HSPA4, TPP2, ATAD2, HMGB3, NOP56, DAZAP1, ARGLU1, PDIA3, RETREG2, ZMAT2, HSPG2, DDX27, CD200, ARHGEF39, LCK, MANF, SLBP, EIF3F, DOCK5, TLR7, FYN, TAX1BP3, KDELR2, ECI2, DDHD1, BUB1, SRRT, PTPRZ1, TCERG1, PIK3CD, EPHX1, CD48, SLAMF7, C8orf89, ACAT2, OS9, ENTPD4, PPP1R18, CCT7, EEF1D, WSB2, EIF3J, PIWIL4, FUCA1, BUD31, UGP2, KCNMB1, HAUS5, GSTA4, FES, MYO1G, TPX2, MDH2, FAM120A, NR4A1, POLR2C, SDF2, SNX3, ZEB2, TRAPPC5, FAM204A

Column: ADVS-12-2413819-s004.xlsx-Sheet1-Transcription_Factor
Genes (154): KLF9, ELK4, TEF, FLI1, EP300, CREB3L4, HOXC11, RUNX3, LHX1, ATF3, FOXK2, RBBP5, TCF7L1, IRF1, VAX2, MGA, BACH1, IRF8, FOXJ1, KLF11, IRF6, FOXL1, REL, EGR1, MAX, CEBPA, ELF2, FOSL2, FOS, STAT3, TBX15, TFDP1, GLI1, RFX2, THAP11, MAFG, RELB, POU2F2, MAFF, ETV3, MXD4, HNF4A, E2F4, FOSB, CUX1, SREBF1, HOXB8, NR1H3, THAP1, REST, SMARCA4, ETV2, EMX1, EGR2, SPDEF, HNF1A, MLXIP, NFKB2, RARA, ZNF354C, GATA2, SOX5, PPARA, CTNNB1, JUNB, IRF9, IRF2, POU2F3, HOXC4, TEAD2, NFIL3, POU2F1, SPI1, ZNF503, PPARG, ZNF502, KLF12, IRF5, FOXA3, RAD21, DLX5, HIVEP1, FOXF1, MLX, HOXB7, ERG, KLF5, TAF7, PATZ1, NR1I2, FOXA1, ASCL2, ETV6, HOXB5, BCLAF1, POLE4, KLF3, PAX2, CREM, POLR2A, EHF, STAT6, ETS2, BHLHE40, MAFB, TAGLN2, OSR1, GATA5, NR2E1, TFEB, NELFE, NFE2, FOXN3, HDAC2, SMARCC2, NFE2L2, NFKB1, RFX5, MEF2C, TEAD4, THRA, MYLK, SOX17, IRF7, RFX3, GRHL2, KLF10, DDIT3, CREB3L1, HIF1A, MAF, ELF3, CUX2, HOXD10, TCF4, TEAD1, GATA6, CREB3, FOXA2, JUND, JUN, BARX1, BCL3, RXRA, SOX6, ZNF217, FOXK1, TP53, RELA, NR1D1, SMAD1, ELK3, RARG, PAX7

Column: ADVS-12-2413819-s009.xlsx-Sheet2-Primary_antibodies
Genes (15): OLIG2, AACS, EMX2, GCLC, GAPDH, PLA2G7, PON3, HSD17B12, HADHA, KRT14, LHX1, GATA6, GPX4, CEBPA, CD44
